Source: Rummagene, which extracts columns of genes from supplementary tables. Genes are given as human symbols even where the study used another organism, and not in the table's order.

Genes (12): BTG2 CCL5 EGFR EMP1 F2RL1 FGF18 FOS KRT4 PHLDA1 PLAUR PRR15L TNFRSF12A
Column: v1.xml-Table_2-Gene_Symbol

Paper: PMC2752322
